Paper: PMC12820133
Gene lists read by software from the paper's tables and supplementary files (Rummagene). Names were converted to human gene symbols, whatever the organism studied; row order is not kept.

Column: 41598_2025_32479_MOESM2_ESM.xlsx-Vec-Gene_name
Genes (1675): AAAS AARS1 AARS2 ABCD3 ABCE1 ABCF1 ABCF2 ABCF3 ABHD12 ABHD16A ABLIM1 ACACA ACADM ACADSB ACAT1 ACIN1 ACLY ACOT7 ACOT8 ACOT9 ACP1 ACSL3 ACSL4 ACSS2 ACTA1 ACTB ACTBL2 ACTL6A ACTN1 ACTN4 ACTR2 ACTR3 ADAR ADARB2 ADD1 ADH5 ADNP AFDN AFG3L2 AGFG1 AGO2 AGPAT5 AGPS AHCTF1 AHCY AHNAK AHNAK2 AHSA1 AIFM1 AIFM2 AIMP1 AIMP2 AJUBA AKAP8 AKAP8L ALB ALDH18A1 ALDH1B1 ALDH2 ALDH3A2 ALDH4A1 ALDH7A1 ALDH9A1 ALDOA ALYREF AMIGO2 ANKFY1 ANKLE2 ANKRD17 ANXA11 ANXA2 ANXA7 AP2A1 AP2B1 AP2M1 AP3B1 AP3D1 AP3S1 APOBEC3B APOBEC3C APOL2 AQR ARCN1 ARF3 ARF4 ARF5 ARF6 ARFGAP1 ARGLU1 ARHGEF1 ARID1A ARID1B ARL1 ARL2 ARL8A ARL8B ARPC1A ARPC1B ARPC2 ARPC3 ARPC4 ARPC5 ARPC5L ASCC2 ASCC3 ASNS ATAD1 ATAD3A ATAD3B ATIC ATP12A ATP1A1 ATP1B1 ATP2A2 ATP2B1 ATP5F1A ATP5F1B ATP5F1C ATP5MG ATP5PB ATP5PO ATXN2 ATXN2L AUP1 AURKB AUTS2 AXIN2 B2M BAG2 BAG4 BANF1 BAZ1B BCKDHA BCLAF1 BLVRB BMP2K BOP1 BRD2 BRD4 BRIX1 BTAF1 BUB3 BUD13 BYSL BZW1 C1orf35 C6orf132 C8orf33 CACYBP CAD CALM3 CALR CALU CAMK2G CAND1 CANX CAPN1 CAPN2 CAPRIN1 CAPZA1 CAPZA2 CAPZB CARM1 CBFB CBLL1 CBX3 CBX4 CBX8 CC2D1A CCAR1 CCAR2 CCDC47 CCDC59 CCNT1 CCT2 CCT3 CCT4 CCT5 CCT6A CCT7 CCT8 CD2BP2 CDC20 CDC40 CDC42BPB CDC5L CDC73 CDK1 CDK11A CDK5RAP1 CDK9 CDKN2AIP CEBPZ CELF1 CENPC CENPV CEP135 CEP170 CEP170B CEP350 CEP55 CEP85 CFAP20 CFL1 CGGBP1 CGN CHAMP1 CHCHD3 CHD1 CHD2 CHD4 CHD7 CHD8 CHERP CHORDC1 CHTOP CIRBP CKAP4 CKAP5 CLASP2 CLIC1 CLIP2 CLN6 CLP1 CLPTM1 CLPX CLTC CMAS CNN2 CNN3 CNOT3 CNP COLGALT1 COPA COPB1 COPB2 COPE COQ8A COQ8B CORO1B CORO1C CORO2A COX6C COX7A2 COXFA4 CPSF1 CPSF2 CPSF3 CPSF4 CPSF6 CPSF7 CPT1A CPVL CRABP2 CRIP1 CRNKL1 CS CSDE1 CSE1L CSNK1A1 CSNK1D CSNK2A1 CSNK2A2 CSNK2B CSPP1 CSRP1 CTBP1 CTBP2 CTNNB1 CTNND1 CTPS1 CTPS2 CTR9 CTSB CTSC CTSD CTTN CUL4B CWC15 CWC22 CWC25 CWF19L2 CYC1 CYFIP1 CYP2S1 DAAM1 DAB2IP DAP3 DARS1 DARS2 DAZAP1 DBNL DBT DCAF13 DCAF7 DCD DCXR DDB1 DDOST DDX1 DDX10 DDX17 DDX18 DDX19B DDX21 DDX23 DDX24 DDX27 DDX28 DDX39A DDX3X DDX41 DDX46 DDX47 DDX49 DDX5 DDX50 DDX51 DDX52 DDX55 DDX56 DDX6 DECR2 DEK DHX15 DHX16 DHX30 DHX34 DHX36 DHX9 DIDO1 DIS3 DKC1 DLST DMBT1 DNAJA1 DNAJA2 DNAJA3 DNAJB12 DNAJC11 DNAJC16 DNAJC7 DNAJC9 DNM2 DNMT1 DNMT3A DNTTIP2 DOCK7 DRG1 DSC2 DSG2 DSP DSTN DTX3L DVL2 DVL3 DYNC1H1 DYNLL1 DYRK1A EARS2 EBNA1BP2 ECHS1 EDC4 EEF1A1 EEF1B2 EEF1D EEF1E1 EEF1G EEF2 EFHD2 EFTUD2 EHD1 EHD4 EHMT2 EI24 EIF1AX EIF2A EIF2AK2 EIF2S1 EIF2S2 EIF2S3 EIF3A EIF3B EIF3CL EIF3E EIF3F EIF3H EIF3I EIF3L EIF4A1 EIF4A2 EIF4A3 EIF4B EIF4E EIF4E2 EIF4ENIF1 EIF4G1 EIF4G2 EIF5AL1 EIF5B EIF6 ELAC2 ELAVL1 ELOC ELP1 EMC1 EMC8 EMD EMG1 EML6 ENO1 EPHA1 EPHA2 EPPK1 EPRS1 EPS8L2 EPS8L3 ERAL1 ERC1 ERH ERICH6B ERLIN1 ESF1 ESRP1 ESRP2 ESYT1 ETF1 ETHE1 EWSR1 EXD2 EXOSC10 EXOSC2 EXOSC4 EXOSC6 EXOSC8 EXOSC9 EZR FAF2 FAM120A FAR1 FARS2 FARSA FASN FASTKD5 FAT1 FAU FBL FBRS FDXR FEN1 FHL2 FHOD1 FIP1L1 FKBP8 FLII FLNA FLNB FMR1 FNDC3B FOXRED1 FRG1 FSAF1 FUBP1 FUBP3 FUS FXR1 FXR2 G3BP1 G3BP2 G6PD GADD45GIP1 GAK GALC GALK1 GANAB GAPDH GAPVD1 GAR1 GARS1 GART GATA4 GATA6 GATAD2A GATAD2B GATM GCC2 GCDH GCN1 GDI2 GEMIN5 GFPT1 GIGYF2 GIT2 GLB1 GLS GLYR1 GMDS GMPPA GMPS GNAI3 GNAS GNB1 GNL3 GNL3L GOLGA2 GOLGB1 GOSR2 GPATCH4 GPBP1 GPI GPS2 GRSF1 GSTK1 GSTM3 GTF2B GTF2H4 GTF2I GTF3C3 GTPBP10 GTPBP4 GTPBP6 GYS1 H1-0 H1-10 H1-3 H1-5 H2AC20 H2AC21 H2AC6 H2AZ2 H2BC12L H2BC21 H3-3A H3-7 H4C1 HADHA HADHB HBA1 HBE1 HBS1L HDAC2 HDHD5 HDLBP HEATR1 HELLS HELZ HK2 HLA-A HLA-B HLA-C HMCES HMGA1 HMGB1 HMGN1 HMGN2 HMGN3 HNRNPA0 HNRNPA1 HNRNPA2B1 HNRNPA3 HNRNPAB HNRNPC HNRNPD HNRNPDL HNRNPF HNRNPH1 HNRNPH2 HNRNPH3 HNRNPK HNRNPL HNRNPLL HNRNPM HNRNPR HNRNPU HNRNPUL1 HNRNPUL2 HOOK2 HP1BP3 HRNR HS2ST1 HSD17B10 HSD17B4 HSP90AA1 HSP90AB1 HSP90B1 HSPA1B HSPA4 HSPA5 HSPA8 HSPA9 HSPB1 HSPD1 HSPH1 HYOU1 IARS1 IARS2 IDH1 IDH2 IDH3A IDH3B IFIT1 IGBP1 IGF2BP2 IK ILF2 ILF3 ILK IMMT IMP3 IMP4 IMPDH1 IMPDH2 INF2 INTS1 INTS2 INTS3 IPO5 IPO7 IQGAP1 IQGAP2 IQGAP3 ISG15 ISY1 ITGA6 ITGB4 ITPA ITPKC ITPR3 ITPRID2 IVD IVNS1ABP JUP KARS1 KAT7 KBTBD3 KHDRBS1 KHSRP KIAA1671 KIF14 KIF1C KIF22 KIF23 KIF2A KIF4B KIF5B KIFAP3 KIFC1 KIN KLC1 KLF5 KLK11 KPNA1 KPNA2 KPNA4 KPNB1 KRI1 KRR1 KRT1 KRT10 KRT13 KRT14 KRT15 KRT16 KRT17 KRT18 KRT19 KRT2 KRT5 KRT6A KRT6B KRT74 KRT77 KRT78 KRT79 KRT8 KRT80 KRT9 KTN1 L2HGDH LAD1 LAMA3 LAMB3 LAMC2 LAP3 LARP1 LARP4 LARP4B LARS1 LARS2 LAS1L LASP1 LBR LDHB LEMD2 LETM1 LIMA1 LIMS1 LMNA LMNB1 LMNB2 LMO7 LONP1 LPCAT1 LPP LRCH1 LRPPRC LRRC59 LSG1 LSM12 LSM14A LSR LUC7L2 LUZP1 LYAR LYZ MACROH2A1 MAGI1 MAGOH MAIP1 MAP2K3 MAP4 MAP4K4 MAP7 MAP7D3 MAPK13 MARK2 MARS1 MAT2A MATR3 MAZ MBOAT7 MCAT MCCC1 MCCC2 MCM2 MCM3 MCM4 MCM5 MCM6 MCM7 MCRIP2 MCU MECOM MEMO1 METAP1 METAP2 MFN2 MGST2 MICAL2 MISP MKI67 MKRN2 MLEC MLF2 MMP14 MOV10 MPHOSPH10 MPHOSPH8 MPRIP MRE11 MRPL1 MRPL11 MRPL12 MRPL13 MRPL14 MRPL15 MRPL16 MRPL17 MRPL19 MRPL20 MRPL21 MRPL22 MRPL23 MRPL24 MRPL27 MRPL28 MRPL3 MRPL30 MRPL37 MRPL38 MRPL39 MRPL4 MRPL40 MRPL41 MRPL43 MRPL44 MRPL45 MRPL46 MRPL47 MRPL49 MRPL50 MRPL52 MRPL53 MRPL55 MRPL57 MRPL58 MRPL9 MRPS10 MRPS15 MRPS16 MRPS18A MRPS18B MRPS2 MRPS22 MRPS23 MRPS25 MRPS26 MRPS27 MRPS28 MRPS30 MRPS31 MRPS34 MRPS35 MRPS5 MRPS7 MRPS9 MRTO4 MSH2 MSH6 MT-CO2 MTA1 MTARC1 MTCH1 MTCH2 MTDH MTG1 MTHFD1 MTHFD1L MTHFD2 MTREX MTX1 MX2 MYBBP1A MYG1 MYH14 MYH9 MYL12B MYL6 MYO1B MYO1C MYO1D MYO6 MYOF NAF1 NAMPT NAPA NAT10 NCAPH NCBP1 NCBP2 NCLN NCOA3 NCOA5 NCOR1 NCOR2 NDUFA10 NDUFA12 NDUFA13 NDUFA5 NDUFA6 NDUFA9 NDUFAB1 NDUFB4 NDUFS1 NDUFS2 NDUFS3 NDUFS5 NDUFS7 NDUFS8 NFS1 NGDN NHP2 NIBAN2 NIFK NIN NIP7 NIPSNAP2 NKRF NOA1 NOB1 NOC2L NOC4L NOL10 NOL11 NOL6 NOL7 NOLC1 NONO NOP10 NOP16 NOP2 NOP53 NOP56 NOP58 NOP9 NPEPPS NPM1 NQO1 NRAS NSDHL NSRP1 NSUN2 NSUN4 NTPCR NUCLEOLIN NUDT21 NUFIP2 NUMA1 NUMB NUP107 NUP133 NUP153 NUP155 NUP160 NUP205 NUP35 NUP43 NUP93 NUP98 NVL NXF1 NYNRIN OAS3 OASL OAT OCIAD2 OGDH OGT OPA1 OR6N2 OSBPL3 OTUD4 OXA1L P4HA1 PA2G4 PABPC1 PABPC4 PABPN1 PACSIN3 PAK1IP1 PALS1 PAN3 PAPSS1 PARD3 PARP1 PARP14 PARP9 PATL1 PBRM1 PC PCBP1 PCBP2 PCBP4 PCCA PCCB PCF11 PCID2 PCK2 PCLO PCM1 PCNA PCNT PCYT2 PDCD11 PDCD6IP PDF PDHA1 PDHB PDIA3 PDIA6 PDLIM1 PDLIM5 PDLIM7 PDS5A PDS5B PDZD11 PES1 PFAS PFKFB3 PFKL PFKP PFN1 PGAM1 PGAM5 PGM1 PHB1 PHB2 PHF3 PHF6 PHLDB2 PINX1 PKD1 PKM PKP2 PKP3 PKP4 PLEC PLEK2 PLEKHA4 PLEKHA5 PLEKHA6 PLEKHA7 PLEKHG3 PLK1 PLOD1 PLRG1 PLS1 PMPCB PNKP PNN POF1B POLD1 POLD2 POLDIP2 POLDIP3 POLR1C POLR1E POLR1G POLR2A POLR2B POLR2C POLR2E POLR2H POLR2L POTEE PPA1 PPFIBP1 PPHLN1 PPIA PPIB PPIG PPIL1 PPIL3 PPIL4 PPL PPP1CA PPP1CB PPP1CC PPP1R10 PPP1R12A PPP1R13L PPP2CB PPP2R1A PPP2R5D PRCC PRDX1 PRDX5 PREB PRKCD PRKDC PRKRA PRMT1 PRMT5 PRP4K PRPF19 PRPF3 PRPF31 PRPF4 PRPF40A PRPF6 PRPF8 PRPS2 PRR12 PRRC2A PRRC2B PRRC2C PRSS1 PRSS3 PSIP1 PSMA3 PSMA8 PSMC1 PSMC2 PSMC3 PSMC4 PSMC5 PSMD1 PSMD13 PSMD2 PSMD3 PSMD8 PSME3 PSMF1 PSPC1 PTBP1 PTBP3 PTCD3 PTPN14 PTPN2 PTPRK PUF60 PUM1 PUM3 PURA PURB PWP2 PXN QARS1 QNG1 QRICH1 RAB10 RAB11A RAB13 RAB14 RAB18 RAB1A RAB1B RAB21 RAB25 RAB2A RAB32 RAB35 RAB3C RAB3GAP1 RAB3GAP2 RAB43 RAB5A RAB5C RAB6A RAB7A RAB8A RAB8B RABL3 RAC1 RACGAP1 RACK1 RAD50 RAE1 RAF1 RAI14 RALY RAN RANBP2 RAP1B RAP2B RARS1 RAVER1 RBBP4 RBBP6 RBCK1 RBFOX2 RBM10 RBM12B RBM14 RBM15 RBM15B RBM17 RBM19 RBM22 RBM25 RBM26 RBM27 RBM28 RBM33 RBM34 RBM39 RBM4 RBM45 RBM47 RBM5 RBM6 RBM7 RBM8A RBMS2 RBMX RBMXL1 RC3H1 RCC1 RCL1 RCN1 RCN2 RCOR3 RDH11 RDH13 RECQL RFC2 RFC3 RFC4 RFC5 RHEB RHOA RHOC RHOG RHOT2 RHPN2 RIF1 RIOX1 RMDN3 RNF114 RNF20 RNF31 RNH1 RNPEP RNPS1 RPA1 RPL10 RPL10A RPL11 RPL12 RPL13 RPL13A RPL14 RPL15 RPL17 RPL18 RPL18A RPL19 RPL21 RPL22 RPL23 RPL23A RPL24 RPL26 RPL27 RPL27A RPL28 RPL29 RPL3 RPL30 RPL31 RPL32 RPL35 RPL35A RPL36 RPL36AL RPL37A RPL38 RPL4 RPL5 RPL6 RPL7 RPL7A RPL7L1 RPL8 RPL9 RPLP0 RPLP1 RPLP2 RPN1 RPN2 RPP25 RPRD2 RPS10 RPS11 RPS12 RPS13 RPS14 RPS15 RPS15A RPS16 RPS17 RPS18 RPS19 RPS19BP1 RPS2 RPS20 RPS21 RPS23 RPS24 RPS25 RPS26 RPS27 RPS27L RPS28 RPS3 RPS3A RPS4X RPS5 RPS6 RPS6KA1 RPS6KA4 RPS7 RPS8 RPS9 RPSA RRAS RRBP1 RRP1 RRP12 RRP15 RRP36 RRP7A RRP9 RRS1 RSL1D1 RSL24D1 RTCB RTF1 RTKN RTRAF RUFY1 RUVBL1 RUVBL2 RXYLT1 S100A10 S100A11 S100A6 SACK1B SACK1H SAFB SAFB2 SAMD4B SAMHD1 SAP18 SAR1A SARS2 SART1 SAV1 SCAF11 SCAMP3 SCCPDH SCD SCLT1 SCYL1 SDAD1 SDF4 SDHA SEC11A SEC16A SEC61A1 SEH1L SEPTIN9 SERBP1 SERPINC1 SERPINH1 SETD2 SF1 SF3A1 SF3A2 SF3A3 SF3B1 SF3B2 SF3B3 SF3B4 SF3B5 SF3B6 SFPQ SFXN1 SFXN3 SGPL1 SH3BP4 SHARPIN SHKBP1 SHMT2 SHROOM3 SIPA1L1 SIPA1L3 SIRT1 SKIC3 SKP1 SLC12A2 SLC16A1 SLC25A1 SLC25A10 SLC25A11 SLC25A13 SLC25A15 SLC25A18 SLC25A24 SLC25A3 SLC25A4 SLC25A5 SLC25A6 SLC27A4 SLC2A1 SLC39A7 SLC3A2 SLIRP SLTM SLU7 SMARCA4 SMARCA5 SMARCB1 SMARCC1 SMARCD2 SMARCE1 SMC1A SMC2 SMC4 SMCHD1 SMU1 SND1 SNRNP200 SNRNP40 SNRNP70 SNRPA1 SNRPB SNRPB2 SNRPC SNRPD1 SNRPD2 SNRPD3 SNRPE SNRPF SNRPG SNU13 SNW1 SNX2 SNX3 SON SPATS2L SPCS3 SPEN SPOUT1 SPTAN1 SPTBN1 SPTBN2 SPTLC1 SPTLC2 SQOR SQSTM1 SRFBP1 SRM SRP14 SRP68 SRP72 SRP9 SRPRA SRPRB SRRM2 SRRM4 SRRT SRSF1 SRSF10 SRSF3 SRSF5 SRSF6 SRSF7 SRSF9 SSBP1 SSR1 SSR3 SSR4 SSRP1 STAT1 STAT3 STAU1 STAU2 STEEP1 STK3 STOML2 STT3A STT3B STXBP3 SUB1 SUGP1 SUGP2 SUMF2 SUN2 SUPT16H SUPT5H SVIL SYMPK SYNCRIP SYNPO TAB2 TADA2B TAF15 TAF3 TAGLN TAGLN2 TALDO1 TAMM41 TANC1 TAP1 TARBP2 TARDBP TARS1 TARS2 TASOR TAX1BP1 TBC1D4 TBCB TBK1 TBL3 TCERG1 TCF20 TCF7 TCOF1 TCP1 TDP2 TES TFAM TFB2M TFG TFIP11 THEM6 THOC1 THOC2 THOC5 THRAP3 TIAL1 TIMM23 TIMM50 TJP1 TJP2 TJP3 TK1 TMA16 TMCO1 TMED10 TMED5 TMED7 TMEM165 TMEM214 TMEM33 TMOD3 TMPO TNIK TNPO1 TNRC6A TNRC6B TNS3 TNS4 TOMM40 TOP1 TOP2A TOP2B TOR1AIP1 TP53BP2 TPI1 TPM1 TPM3 TPM4 TPRN TPT1 TPX2 TRA2A TRA2B TRAF7 TRAP1 TRIM21 TRIM24 TRIM25 TRIM27 TRIM28 TRIM4 TRIM56 TRIOBP TRIP11 TRIP12 TRIP4 TRIP6 TRMT10C TRMT1L TRUB2 TSLIG3A TSLIG3B TST TTLL12 TUBA1A TUBA4A TUBAL3 TUBB TUBB2A TUBB3 TUBB4B TUBB6 TUBG1 TUFM TWF1 TWF2 TXN U2AF1 U2AF2 U2SURP UACA UBA52 UBAC2 UBAP2 UBAP2L UBE2T UBTF UFL1 UGDH UHRF1 UHRF2 UNC13D UNC45A UPF1 UQCR10 UQCRC1 UQCRC2 UQCRQ URB1 USP10 USP39 USP54 USP6NL USP7 USP9X UTP11 UTP14A UTP15 UTP18 UTP20 UTP4 UTP6 VARS1 VAT1 VDAC2 VDAC3 VGF VIL1 VIM VPS4A VRK1 VRK3 VTN VWA8 WDR1 WDR12 WDR18 WDR3 WDR33 WDR36 WDR43 WDR46 WDR5 WDR74 WDR82 WIZ WRNIP1 WTAP XIAP XPNPEP1 XPNPEP3 XPO1 XPOT XRCC1 XRCC5 XRCC6 XRN2 YARS1 YBX1 YES1 YLPM1 YME1L1 YTHDC1 YTHDF1 YTHDF2 YWHAB YWHAE YWHAG YWHAH YWHAQ YWHAZ YY1 ZC3H11A ZC3H13 ZC3H14 ZC3H15 ZC3H18 ZC3H4 ZC3HAV1 ZCCHC10 ZCCHC8 ZDHHC5 ZFR ZGPAT ZMAT2 ZMYM4 ZNF207 ZNF24 ZNF326 ZNF346 ZNF469 ZNF529 ZNF598 ZNF609 ZNF629 ZNF638 ZNF687 ZNFX1 ZSCAN12

Column: 41598_2025_32479_MOESM2_ESM.xlsx-NEDD4-Gene_name
Genes (1379): AAAS AARS1 AATF ABCD3 ABCE1 ABCF1 ABCF2 ABCF3 ABHD12 ABHD16A ABLIM1 ACACA ACADM ACAT1 ACIN1 ACOT7 ACOT8 ACOT9 ACP1 ACSL3 ACTA1 ACTB ACTBL2 ACTL6A ACTN1 ACTN4 ACTR2 ACTR3 ADAR ADNP AFG3L2 AGFG1 AGK AGO2 AGPS AHCY AHNAK AHNAK2 AHR AHSA1 AIMP1 AKAP8 AKAP8L ALB ALDH16A1 ALDH18A1 ALDH3A2 ALDH4A1 ALDH7A1 ALDH9A1 ALDOA ALG1 ALYREF ANKFY1 ANKHD1 ANKLE2 ANXA11 ANXA2 ANXA7 AP2A1 AP2M1 AP2S1 APOBEC3B APRT AQR ARF3 ARF4 ARF5 ARF6 ARFGAP1 ARGLU1 ARHGEF1 ARHGEF7 ARID1A ARID1B ARIH2 ARL1 ARL2 ARL8B ARPC1A ARPC1B ARPC2 ARPC3 ARPC4 ARPC5 ARPC5L ASCC2 ASCC3 ASNS ATAD3A ATAD3B ATIC ATP12A ATP1A1 ATP2A2 ATP5F1A ATP5F1B ATP5F1C ATP5ME ATP5MG ATP5PB ATP5PO ATXN2 ATXN2L AUP1 AURKB AXIN2 BAG2 BAG4 BANF1 BCAS2 BCKDHA BCLAF1 BLVRA BLVRB BMP15 BMP2K BRD2 BTAF1 BUB3 BUD13 BUD23 BYSL BZW1 C1QBP C1orf35 CAD CALD1 CALM3 CALR CALU CAMK2D CAMSAP3 CAND1 CANX CAPN1 CAPN2 CAPRIN1 CAPZA1 CAPZA2 CAPZB CASC3 CBLL1 CBX3 CCAR2 CCDC47 CCDC9B CCNT1 CCT2 CCT3 CCT4 CCT5 CCT6A CCT7 CCT8 CDC20 CDC37 CDC42 CDC42BPA CDC42BPB CDC5L CDK1 CDK11A CDK9 CDKN2AIP CDX2 CELF1 CENPV CEP170 CEP55 CEP85 CFAP20 CFL1 CGN CHCHD3 CHD1 CHD4 CHD7 CHD8 CHERP CHTOP CKAP4 CKAP5 CKM CLASRP CLIC1 CLINT1 CLK3 CLN6 CLP1 CLTC CLUH CMAS CNDP2 CNN2 CNN3 CNOT1 CNOT12 CNP COLGALT1 COMT COPA COPB2 CORO1C CORO2A COX6C COX7A2 CPEB4 CPNE1 CPNE3 CPSF1 CPSF2 CPSF4 CPSF6 CPSF7 CPT1A CRNKL1 CSDE1 CSE1L CSNK1A1 CSNK1D CSNK2A1 CSNK2A2 CSNK2B CSRP1 CTBP1 CTBP2 CTNNB1 CTNND1 CTPS1 CTPS2 CTSB CTSD CTTN CUL4A CWC22 CWC25 CXXC1 CYFIP1 DAP3 DAPK3 DARS1 DARS2 DAZAP1 DBNL DBT DCAF7 DCD DCPH1 DCXR DDOST DDX1 DDX17 DDX18 DDX20 DDX21 DDX27 DDX39A DDX3X DDX41 DDX47 DDX49 DDX5 DDX6 DECR2 DHCR7 DHX15 DHX16 DHX30 DHX9 DIAPH3 DIDO1 DKC1 DLAT DLST DNAJA1 DNAJA2 DNAJA3 DNAJB12 DNAJC16 DNAJC7 DNM2 DNMBP DNTTIP2 DPM1 DRG1 DSC2 DSG2 DSP DSTN DTX3L DUSP11 DVL3 DYNC1H1 DYNC1I2 DYNC1LI1 DYNLL1 DYNLL2 DYRK1A EARS2 EBNA1BP2 EDC3 EEF1A1 EEF1B2 EEF1D EEF1E1 EEF1G EEF2 EFHD2 EFTUD2 EHD1 EHD4 EIF1AX EIF2A EIF2AK2 EIF2S1 EIF2S2 EIF2S3 EIF3A EIF3B EIF3CL EIF3D EIF3E EIF3F EIF3I EIF3L EIF3M EIF4A1 EIF4A2 EIF4A3 EIF4B EIF4E EIF4E2 EIF4G1 EIF4G2 EIF5A EIF5B EIF6 ELAC2 ELAVL1 ELOA ELP1 EMC8 EMD ENO1 EPHA2 EPPK1 EPRS1 EPS8L2 EPS8L3 ERC1 ERH ESF1 ESRP1 ESRP2 ETF1 EWSR1 EXD2 EXOC4 EXOC8 EXOSC10 EXOSC9 EZR FABP5 FAF2 FAM120A FAM133A FAR1 FARSA FARSB FASN FAU FBL FDXR FEN1 FHL2 FHL3 FIP1L1 FLG2 FLII FLNA FLNB FMR1 FNBP1L FNDC3B FRG1 FSIP2 FUBP1 FUBP3 FUS FXR1 FYTTD1 G3BP1 G3BP2 G6PD GADD45GIP1 GALC GALK1 GANAB GAPDH GAR1 GARS1 GART GATA6 GATAD2B GCDH GEMIN2 GEMIN5 GET4 GFPT1 GIGYF1 GIGYF2 GLS GLUD1 GMDS GMPPA GNAS GNAT3 GNB4 GOLGA2 GPATCH1 GPI GPS2 GRWD1 GSE1 GSTK1 GSTM3 GSTP1 GTF2I GTPBP4 GYS1 H1-0 H1-10 H1-3 H1-5 H2AC20 H2AC25 H2AZ2 H2BC18 H2BC21 H3-3A H3-7 H4C1 H4C7 HADHA HADHB HARS2 HBA1 HBD HBS1L HDAC1 HDAC6 HDHD5 HDLBP HELZ HIP1R HLA-B HMGB1 HMGCS1 HMGCS2 HMGN1 HNRNPA0 HNRNPA1 HNRNPA2B1 HNRNPA3 HNRNPAB HNRNPC HNRNPCL1 HNRNPD HNRNPDL HNRNPF HNRNPH1 HNRNPH2 HNRNPH3 HNRNPK HNRNPL HNRNPLL HNRNPM HNRNPR HNRNPU HNRNPUL1 HNRNPUL2 HOOK2 HRNR HSD17B4 HSP90AA1 HSP90AB1 HSP90B1 HSPA1B HSPA5 HSPA8 HSPA9 HSPB1 HSPD1 HSPH1 IARS1 IARS2 IDH1 IDH2 IDH3B IGBP1 IGF2BP2 IK ILF2 ILF3 ILK IMMT IMP3 IMP4 IMPDH1 IMPDH2 INF2 ING5 IPO5 IPO7 IPO9 IQGAP1 IQGAP2 ISG15 ITGB4 ITPA ITPKC ITPR3 ITPRID2 JUN JUP KARS1 KEAP1 KHDRBS1 KHSRP KIF15 KIF1C KIF23 KIF2A KIF3A KIF3B KIF5B KIFAP3 KIFC1 KIFC3 KIN KLC1 KLF3 KLF4 KLF5 KLK11 KPNA1 KPNA4 KPNA6 KPNB1 KRAS KRI1 KRT1 KRT10 KRT13 KRT14 KRT16 KRT17 KRT18 KRT19 KRT2 KRT4 KRT5 KRT6A KRT6B KRT72 KRT77 KRT78 KRT79 KRT8 KRT80 KRT9 KTN1 L2HGDH LAD1 LAMA3 LAMB3 LAMC2 LAP3 LARP1 LARP4 LARP4B LARS1 LASP1 LBR LDHA LDHB LENG9 LGALS1 LIMA1 LIMD1 LIMS1 LMNA LMNB1 LMNB2 LMO7 LPP LRCH1 LRPPRC LRRC59 LSM12 LSM14A LUC7L LUZP1 LYAR MACROH2A1 MAGOH MAGT1 MAP2K2 MAP2K3 MAP4 MAP4K4 MAP7 MAPRE1 MARS1 MAT2A MATR3 MBOAT7 MCCC1 MCCC2 MCM4 MCM5 MCM6 MCM7 MCRIP2 MEMO1 METAP1 METAP2 MFAP1 MGST1 MGST2 MGST3 MICOS13 MIDEAS MISP MKI67 MOV10 MPRIP MPST MRPL1 MRPL12 MRPL13 MRPL15 MRPL16 MRPL17 MRPL18 MRPL19 MRPL2 MRPL20 MRPL21 MRPL24 MRPL27 MRPL28 MRPL3 MRPL30 MRPL37 MRPL38 MRPL39 MRPL4 MRPL40 MRPL41 MRPL43 MRPL44 MRPL45 MRPL46 MRPL47 MRPL48 MRPL49 MRPL50 MRPL52 MRPL57 MRPL58 MRPL9 MRPS10 MRPS15 MRPS18A MRPS18B MRPS2 MRPS22 MRPS23 MRPS26 MRPS27 MRPS28 MRPS31 MRPS35 MRPS5 MRPS7 MRPS9 MSI2 MSTO1 MT-CO2 MTCH1 MTCH2 MTCL1 MTDH MTHFD1 MTREX MX2 MYBBP1A MYG1 MYH14 MYH9 MYL12B MYL6 MYL9 MYO18A MYO1B MYO1C MYO1D MYO6 MYOF NAF1 NAMPT NARS1 NAT10 NCBP1 NCBP2 NCBP3 NCKIPSD NCLN NCOA5 NCOR1 NCOR2 NDUFA10 NDUFA5 NDUFB4 NDUFS1 NDUFS3 NEDD4 NEDD9 NF2 NFKB2 NIFK NIPSNAP1 NKRF NOB1 NOC4L NOCT NOL10 NOL6 NOLC1 NONO NOP2 NOP56 NOP58 NPEPPS NPM1 NQO1 NSRP1 NSUN2 NTPCR NUB1 NUCLEOLIN NUDT21 NUFIP2 NUMA1 NUMB NUP133 NUP153 NUP155 NUP205 NUP43 NUP93 NUP98 NXF1 OAS3 OASL OAT OGDHL OPA1 OSBPL3 OTUD4 OXA1L P4HA1 PA2G4 PABPC1 PABPC4 PABPN1 PACSIN3 PAK1IP1 PAN3 PAPSS1 PARD3 PARP1 PARP9 PATL1 PC PCBP1 PCBP2 PCCA PCCB PCF11 PCK2 PCMT1 PCNA PCYT2 PDCD11 PDCD6IP PDHA1 PDHB PDIA3 PDIA6 PDLIM1 PDLIM2 PDLIM5 PDLIM7 PDS5A PDS5B PDZD11 PEA15 PES1 PFAS PFKFB3 PFKL PFKP PFN1 PGAM1 PGAM5 PGM3 PHB1 PHB2 PHETA1 PHF5A PHLDB2 PITPNC1 PKM PKP2 PKP3 PLAA PLEC PLEKHA5 PLEKHA6 PLEKHA7 PLEKHG3 PMM2 PMPCB PMVK PNKP PNN PNO1 POF1B POGZ POLD1 POLDIP3 POLR1G POLR2A POLR2B POLR2H POLR3C PPA1 PPFIA1 PPFIBP2 PPHLN1 PPIA PPIB PPIG PPIL1 PPIL3 PPIL4 PPL PPM1G PPP1CA PPP1CB PPP1CC PPP1R10 PPP1R12A PPP1R13L PPP2CB PPP2R1A PPP2R2A PRDX1 PRDX2 PRDX4 PRDX6 PRKD2 PRKDC PRKRA PRMT1 PRP4K PRPF19 PRPF31 PRPF40A PRPF6 PRPF8 PRR12 PRRC2A PRRC2B PRRC2C PRSS1 PRSS3 PSIP1 PSMA3 PSMA6 PSMA7 PSMB6 PSMC1 PSMC2 PSMC5 PSMC6 PSMD2 PSMD9 PSME3 PSME4 PSMF1 PSPC1 PTBP1 PTBP3 PTCD3 PTGES3 PTPN2 PTPN23 PTPN6 PUM1 PURA PURB PWP2 PXN PYGB QARS1 QNG1 RAB10 RAB11A RAB13 RAB14 RAB18 RAB1A RAB1B RAB25 RAB29 RAB2A RAB35 RAB3GAP2 RAB5A RAB5C RAB6A RAB7A RAB8A RAC1 RACK1 RAE1 RAF1 RALA RALY RAN RANBP1 RANBP2 RAP1B RAP2B RARS1 RBBP6 RBBP7 RBCK1 RBM10 RBM12B RBM14 RBM15 RBM15B RBM17 RBM22 RBM25 RBM27 RBM39 RBM4 RBM47 RBM5 RBM6 RBM7 RBM8A RBMS1 RBMX RBMXL1 RC3H1 RCN1 RCN2 RCOR3 RDH14 RECQL RFC2 RFC3 RFC4 RFC5 RHEB RHOC RHOG RHOT2 RIOK3 RNF114 RNF31 RNH1 RNPEP RNPS1 RP9 RPA1 RPL10 RPL10A RPL11 RPL12 RPL13 RPL14 RPL15 RPL17 RPL18 RPL18A RPL19 RPL21 RPL22 RPL23 RPL23A RPL24 RPL26 RPL27 RPL27A RPL28 RPL29 RPL3 RPL30 RPL31 RPL34 RPL35 RPL35A RPL36A RPL37A RPL38 RPL4 RPL5 RPL6 RPL7 RPL7A RPL7L1 RPL8 RPL9 RPLP0 RPLP2 RPN1 RPN2 RPRD2 RPS10 RPS11 RPS12 RPS13 RPS14 RPS15 RPS15A RPS16 RPS17 RPS18 RPS19 RPS19BP1 RPS2 RPS20 RPS23 RPS24 RPS25 RPS26 RPS27 RPS27L RPS3 RPS3A RPS4X RPS5 RPS6 RPS6KA2 RPS6KA4 RPS7 RPS8 RPS9 RPSA RRAS2 RRBP1 RRP1 RRP15 RRP1B RRP7A RSL1D1 RTCB RTF1 RTKN RTRAF RUFY1 RUVBL1 RUVBL2 S100A10 S100A11 S100A6 S100A8 S100A9 SAAL1 SACK1B SACK1H SAFB SAFB2 SAMHD1 SAP18 SAR1A SARS2 SART1 SAV1 SCCPDH SCYL1 SDAD1 SDHA SDHB SEC11A SEC16A SEC31A SEC61A1 SEPTIN9 SERBP1 SERPINC1 SERPINH1 SF1 SF3A1 SF3A2 SF3A3 SF3B1 SF3B2 SF3B3 SF3B4 SF3B5 SF3B6 SFN SFPQ SFXN1 SGPL1 SHARPIN SHMT2 SHROOM3 SIPA1L1 SIPA1L3 SLC12A2 SLC1A5 SLC25A1 SLC25A10 SLC25A11 SLC25A13 SLC25A15 SLC25A18 SLC25A24 SLC25A3 SLC25A5 SLC25A6 SLC27A4 SLC2A1 SLC39A7 SLC3A2 SLIRP SLTM SLU7 SMARCA4 SMARCA5 SMARCB1 SMARCC1 SMARCC2 SMARCD2 SMC2 SMC4 SMC6 SND1 SNRNP200 SNRNP40 SNRPA1 SNRPB SNRPB2 SNRPC SNRPD1 SNRPD2 SNRPD3 SNRPF SNRPG SNU13 SNW1 SNX1 SON SPATS2L SPCS2 SPCS3 SPEN SPTAN1 SPTBN1 SPTBN2 SPTLC1 SQOR SQSTM1 SREK1IP1 SRM SRP14 SRP72 SRP9 SRPK1 SRRM2 SRRT SRSF1 SRSF10 SRSF3 SRSF6 SRSF7 SRSF9 SSBP1 SSR1 SSR4 SSRP1 STAT1 STAU1 STIP1 STK25 STK3 STRAP STT3A STT3B STX5 SUB1 SUPT16H SUPT5H SVIL SYNCRIP TADA2B TAF15 TAGLN TAGLN2 TAMM41 TAP1 TARDBP TARS1 TARS2 TASOR TAX1BP1 TBCB TBK1 TBL1XR1 TBL3 TCF20 TCOF1 TCP1 TECR TES TFIP11 THOC2 THOC3 THOC5 THOC6 THRAP3 TIAL1 TIMM29 TIMM50 TJP1 TJP2 TJP3 TLN1 TMCO1 TMED10 TMED5 TMEM11 TMEM33 TMOD3 TMPO TNFAIP3 TNIK TNPO1 TNRC6A TNRC6B TNS3 TNS4 TOMM34 TOP1 TOP2A TPM1 TPM3 TPM4 TPT1 TPX2 TRA2A TRA2B TRAP1 TRIM21 TRIM25 TRIM28 TRIM4 TRIM56 TRIOBP TRIP11 TRIP4 TRIP6 TSG101 TSLIG3A TSLIG3B TST TTLL12 TUBA1C TUBAL3 TUBB TUBB2A TUBB3 TUBB4B TUBG1 TUFM TXN U2AF1 U2AF2 U2SURP UACA UAP1 UBA52 UBAP2 UBAP2L UBTF UFD1 UFL1 UGDH UNC45A UPF1 UQCR10 UQCRC1 UQCRC2 UQCRFS1 UQCRQ USP10 USP6NL USP7 USP9X UTP14A UTP3 UTRN VARS1 VARS2 VASP VDAC2 VDAC3 VIL1 VPS4B VWA8 WARS1 WBP4 WDR1 WDR33 WDR36 WDR46 WDR82 WNT2 XPNPEP1 XPO1 XRCC5 XRCC6 XRN2 XTBD1 YARS1 YBX1 YBX3 YLPM1 YTHDC1 YTHDF1 YTHDF2 YTHDF3 YWHAB YWHAE YWHAZ YY1 ZC3H11A ZC3H14 ZC3H15 ZC3H18 ZC3H4 ZC3H7A ZC3HAV1 ZCCHC3 ZCCHC8 ZFP36 ZFR ZGPAT ZMAT2 ZNF207 ZNF227 ZNF281 ZNF326 ZNF598 ZNF622 ZNF629 ZNF638 ZNF66 ZYX
